Paper: PMC8285531
Gene lists read by software from the paper's tables and supplementary files (Rummagene). Names were converted to human gene symbols, whatever the organism studied; row order is not kept.

Column: 41467_2021_24521_MOESM6_ESM.xlsx-Fig_4C-Fig_4C_RT-qPCR
Genes (8): DIO2, SARS2, DNAH7, MUC5AC, KRT5, FOXA2, FOXJ1, RFX3
